Gene lists read by software from the paper's tables and supplementary files (Rummagene). Names were converted to human gene symbols, whatever the organism studied; row order is not kept.

Genes (8): MBD2, SMARCE1, EZH2, SMARCA4, KMT2A, DNMT1, BPTF, BMI1
Column: v1.xml-Table_1-Protein_Inhibitor

Paper: PMC3314163
